Paper: PMC10928853
Gene lists read by software from the paper's tables and supplementary files (Rummagene). Names were converted to human gene symbols, whatever the organism studied; row order is not kept.

Column: v1.xml-Table_4-Human_gene_symbol
Genes (41): HSP90B1, AKT1, NPTN, ATF4, CASP12, MTOR, HSPA8, BNIP3, TH, NR4A2, ADH1A, BCL2L1, HSPA5, EIF2S1, ATF6, HERPUD1, CASP3, MANF, CNTF, EIF2AK3, BAX, XRCC6, BCL2, BAK1, BDNF, CDNF, TBP, CYP2E1, GDNF, IL6, BAD, XBP1, ALDH1A1, RELA, DDIT3, ALDH2, PAX2, HSPA4, MAPK1, CALR, BID
